Paper: PMC6546744 (part 4 of 11)
Gene lists read by software from the paper's tables and supplementary files (Rummagene). Names were converted to human gene symbols, whatever the organism studied; row order is not kept.

Column: 41467_2019_10307_MOESM8_ESM.xlsx-D425J1_SNP-Hugo_Symbol
Caption: BET-bromodomain containing genes, rescue genes, or their associated pathways (Supplementary Data Files 6 and **7**)  Supplementary Data 7
Genes (286): USP13, ABCB11, ZNF668, PKHD1, CD1B, FLNB, COL18A1, BLTP1, PDZD2, OR5AK2, AUTS2, SGCZ, IFT122, MTPN, APBA2, POTEM, MAP3K5, NIPA1, USP8, HAUS7, DYNLT3, KCNH1, CDC14B, EXOSC4, IFT27, TRIM64B, EIF4E, KAT6A, MOGAT2, DYNC1LI2, AFG3L2, PSEN2, IQGAP2, ACSM5, ANHX, ADAMTS9, SEC22C, SLC4A2, WDR25, MYO5A, KATNA1, CEBPZ, DAPK1, ADCK5, STK33, MAT1A, GRXCR1, MYO6, MOCOS, COL12A1, RMND1, MERTK, PDS5A, TIE1, ALDH4A1, SEMA5A, TDO2, NFIC, MTMR3, CDK10, VSIG2, SPIDR, ELP3, SPATA31D1, RALGDS, TMEM87B, CFAP410, PLPPR4, CHM, RPL3L, PJA1, RPL10A, ZBTB42, NUP93, ITIH5, PFKFB3, TRPV6, ABCB6, PDE6B, TRIM9, TLR4, ZNF141, MGAM, IL10RA, NLRP8, IRF4, NEFH, WDR19, TET3, ACAD11, PHRF1, ARID1B, COL4A3, TNS4, TAPBPL, CCDC171, TYRP1, CLTRN, SLC11A1, SPRR2F, CYYR1, NPHP1, OGFOD3, TRIP10, VAT1L, ABCA7, MMEL1, PDHA1, CLASP1, HCK, CDH3, SPTBN2, ABI3BP, ZNF221, TRIM64C, KHDC4, EPHA4, ZNF791, VANGL2, USH1C, CORO1A, COLEC12, IL21R, CPEB4, MAGI3, GSDMA, ENTREP1, OR1L4, GEN1, CHUK, PTPRT, ULBP1, GRAP2, APRT, POTEH, BIRC6, CATSPERT, RET, SCUBE3, MUC16, EVPLL, CLIP1, LPCAT4, GLE1, BICD1, STAT3, LTBP3, BTBD10, CYP4Z1, KRTAP5-1, TDRD12, MROH8, GRIN3B, DPP4, CHRNB4, GOLGA8F, VSX2, PRP4K, ADAMTS10, LAX1, LRRK1, ZNF311, PLEKHB2, ARHGDIG, CSNK1G3, ACBD4, ACAN, FCRL3, ASZ1, SNTB1, ARHGEF10L, IZUMO4, RHOF, MROH2B, VPS13A, LNX1, FXYD1, MYO18B, TMEM62, GPR39, OR2M5, SPHK2, MICU3, HLA-DQB1, KISS1R, MAU2, KCNA4, NPFFR1, DLG2, RFX6, FBXO21, GIPC3, CHMP6, SGCE, KRTAP19-5, CCDC62, HCN3, PCDHB6, CSN1S1, PTPRC, KIF22, TDG, BMP5, MKS1, DTL, RAB3IL1, ZNF132, AKR1D1, ZNF592, MAN1A1, ZNF560, ADGRA2, PIP5K1C, AP3B1, PNPLA6, MYBPC1, ZNF644, MYO15A, USP10, COL5A1, MYO16, KCNQ2, PRTG, DOCK8, INPP4B, SEZ6L, ANK2, AAAS, NOD1, SH2D3C, ARHGEF5, GREB1, WDR77, EML5, TGM3, LGR5, TMEM234, GUCY2C, ALG1, CENPF, FBN1, ZNF518B, GMEB1, CELF2, ABCA13, VNN1, ITPRID1, ZIM3, KRT32, ARB2A, SIMC1, GAPVD1, NXF2B, NUDT13, OTOA, WDFY3, CAMTA1, MITF, LDLRAP1, KDM3B, CYLC1, MAPK10, SH2D2A, FN3K, U2AF2, CLNK, DOP1B, RGPD3, KRTAP5-4, CGB2, MUC4, GPHRB, INSL4, WWC3, NAV1, ABRA, AKAP9, ZNF699, DUOX1, ZMYM2, LSP1, CFB, MDN1, FRY, SP6, ADA2

Column: 41467_2019_10307_MOESM8_ESM.xlsx-D425J1_SNP-i_HGNC_Ensembl_Gene_ID
Caption: BET-bromodomain containing genes, rescue genes, or their associated pathways (Supplementary Data Files 6 and **7**)  Supplementary Data 7
Genes (248): CLNK, PFKFB3, GRAP2, MOCOS, CEBPZ, MAP3K5, PIP5K1C, ANK2, RAB3IL1, CPEB4, PKHD1, ALDH4A1, PDHA1, COL18A1, AUTS2, ABRA, ADGRA2, SP6, LRRK1, PCDHB6, ENTREP1, ABCB11, WWC3, VAT1L, OR2M5, PHRF1, SNTB1, TGM3, MUC4, GEN1, ITPRID1, GOLGA8F, RPL3L, KCNQ2, ADCK5, KIF22, CELF2, ULBP1, RPL10A, MYO6, ARB2A, DAPK1, VANGL2, ZNF668, IFT122, ZNF560, KRTAP19-5, OR5AK2, TDG, PDS5A, KRTAP5-1, CAMTA1, PTPRC, MYO16, ABI3BP, LDLRAP1, TRIM64B, POTEH, AKAP9, AAAS, ARID1B, EVPLL, SPIDR, TMEM234, ZNF311, DYNLT3, ABCB6, CLASP1, DOP1B, KAT6A, CLIP1, GAPVD1, VNN1, OTOA, SLC4A2, EPHA4, ADAMTS10, GMEB1, ABCA7, SEZ6L, MTMR3, ANHX, USP13, LNX1, CHRNB4, KRTAP5-4, KCNH1, ABCA13, FCRL3, SPRR2F, IZUMO4, KATNA1, CDH3, CFAP410, OR1L4, IRF4, MAPK10, SEC22C, GRXCR1, EXOSC4, LTBP3, CYP4Z1, CYYR1, USP8, ITIH5, TRIM9, CDC14B, ALG1, CD1B, APBA2, IL10RA, MYBPC1, CYLC1, WDFY3, IL21R, SH2D3C, VPS13A, ELP3, GRIN3B, MYO5A, ASZ1, WDR77, SPTBN2, MITF, STAT3, PLEKHB2, SH2D2A, ACAN, DLG2, NPFFR1, TIE1, TYRP1, ZMYM2, MYO15A, POTEG, KDM3B, COL4A3, AP3B1, MAGI3, MKS1, DPP4, PRP4K, MAU2, ARHGEF10L, MICU3, PJA1, BLTP1, CENPF, MROH2B, CHUK, ADAMTS9, MYO18B, COL12A1, HCN3, FRY, SEMA5A, ACBD4, CDK10, GLE1, INSL4, CLTRN, KHDC4, VSIG2, NOD1, RHOF, PTPRT, CATSPERT, IFT27, MOGAT2, TMEM87B, BTBD10, SPATA31D1, MAN1A1, FLNB, RMND1, KISS1R, TLR4, TET3, RALGDS, RFX6, RET, IQGAP2, ZNF791, NPHP1, TRIP10, CORO1A, LSP1, OGFOD3, TMEM62, AFG3L2, DYNC1LI2, KRT32, CHM, SGCE, AKR1D1, GPR39, HLA-DQB1, SPHK2, LAX1, NAV1, BIRC6, CGB2, MROH8, NIPA1, TRPV6, SGCZ, CFB, MAT1A, MMEL1, MERTK, ZNF644, CSN1S1, ACSM5, ACAD11, GREB1, MTPN, SIMC1, GPHRB, COLEC12, NEFH, MDN1, SLC11A1, ARHGDIG, RGPD3, CCDC171, CHMP6, CSNK1G3, ADA2, STK33, ARHGEF5, CCDC62, DTL, BMP5, USH1C, DOCK8, HCK, MGAM, NUDT13, EIF4E, PRTG, TRIM64C, PSEN2, NUP93, PDE6B, GUCY2C, TNS4, WDR19, COL5A1

Column: 41467_2019_10307_MOESM8_ESM.xlsx-D425J1_SNP-i_HGNC_Ensembl_ID_supplied_by_Ensembl
Caption: BET-bromodomain containing genes, rescue genes, or their associated pathways (Supplementary Data Files 6 and **7**)  Supplementary Data 7
Genes (281): ADAMTS10, IL21R, TYRP1, MGAM, CPEB4, MYO6, ALDH4A1, ABCA13, LSP1, AAAS, MUC16, PIP5K1C, ZMYM2, MOGAT2, ITIH5, ZNF221, OR1L4, SEMA5A, SLC4A2, KIF22, COLEC12, GRXCR1, KHDC4, BIRC6, SPIDR, ABCB6, ABI3BP, ARHGDIG, ACSM5, COL12A1, CYYR1, ELP3, OR5AK2, LTBP3, HAUS7, CORO1A, CLTRN, MTPN, HCN3, PFKFB3, SP6, TDO2, KDM3B, SH2D3C, MROH8, SPATA31D1, PTPRT, FLNB, TRIP10, KISS1R, GAPVD1, ULBP1, IRF4, CYLC1, MERTK, ZNF141, GUCY2C, HLA-DQB1, PDS5A, ANHX, NIPA1, BLTP1, TMEM87B, DAPK1, MYO18B, BTBD10, POTEH, GIPC3, EPHA4, ITPRID1, ADCK5, NUP93, SCUBE3, FRY, KRTAP5-4, POTEG, ABRA, FCRL3, ZNF592, AFG3L2, GRIN3B, VPS13A, CCDC62, MAP3K5, KAT6A, ABCA7, VANGL2, LDLRAP1, TNS4, CDC14B, MROH2B, GSDMA, WDR19, CCDC171, CDH3, ZNF560, NUDT13, RPL3L, EXOSC4, LNX1, ARID1B, OGFOD3, CGB2, GPHRB, AKAP9, CLNK, VSIG2, MICU3, WWC3, INSL4, USP8, FN3K, ARB2A, ZNF132, ACBD4, RGPD3, MYBPC1, MDN1, APRT, GMEB1, ARHGEF10L, KCNH1, PKHD1, SPRR2F, AKR1D1, NOD1, KCNA4, IFT122, SEC22C, CLIP1, CHM, TGM3, ZNF311, TRIM64B, IQGAP2, MAN1A1, LAX1, COL18A1, STK33, FBN1, SIMC1, LPCAT4, EML5, NPHP1, RHOF, DTL, PDZD2, MMEL1, WDFY3, AP3B1, TMEM62, ZNF518B, CDK10, TRIM9, MAU2, PDE6B, HCK, ACAD11, RET, SGCZ, USP10, TRPV6, MITF, U2AF2, GPR39, ALG1, CENPF, KATNA1, NLRP8, PHRF1, ASZ1, BICD1, ZNF668, VAT1L, NFIC, ABCB11, MTMR3, PTPRC, TMEM234, DOP1B, CAMTA1, WDR77, DYNC1LI2, KRT32, SPTBN2, CLASP1, MUC4, USP13, PCDHB6, PDHA1, SH2D2A, PSEN2, IFT27, APBA2, COL5A1, VNN1, DOCK8, TET3, SGCE, NEFH, TRIM64C, ZBTB42, ZIM3, MAT1A, ZNF791, CHUK, MOCOS, COL4A3, PRP4K, RALGDS, SNTB1, RFX6, CSNK1G3, TIE1, OR2M5, CD1B, ARHGEF5, MYO16, DLG2, NAV1, CATSPERT, TLR4, ADA2, ENTREP1, CYP4Z1, PJA1, KRTAP5-1, USH1C, DUOX1, MYO5A, CFB, NXF2B, SPHK2, RPL10A, ZNF644, STAT3, RMND1, OTOA, EVPLL, FXYD1, KRTAP19-5, GLE1, SLC11A1, MAGI3, CHRNB4, MAPK10, CELF2, VSX2, RAB3IL1, TDG, CSN1S1, PLEKHB2, CHMP6, MYO15A, GRAP2, GOLGA8F, MKS1, IZUMO4, BMP5, GREB1, EIF4E, DPP4, PRTG, WDR25, CFAP410, INPP4B, ACAN, AUTS2, ANK2, KCNQ2, IL10RA, NPFFR1, CEBPZ, ZNF699, ADAMTS9, LRRK1, GEN1, SEZ6L, TDRD12, ADGRA2, DYNLT3

Column: 41467_2019_10307_MOESM8_ESM.xlsx-D425J1_SNP-i_HGNC_Previous_Symbols
Caption: BET-bromodomain containing genes, rescue genes, or their associated pathways (Supplementary Data Files 6 and **7**)  Supplementary Data 7
Genes (79): KISS1R, SIMC1, ARB2A, ADA2, CELF2, IL10RA, COL18A1, PDHA1, KRT32, CYYR1, PDE6B, ZNF141, NOD1, MROH2B, HLA-DQB1, NPFFR1, COL12A1, SPIDR, PSEN2, SCUBE3, SPATA31D1, ANK2, OGFOD3, KCNA4, TRIP10, WDR25, AKR1D1, ZMYM2, SGCE, NFIC, KRTAP5-1, EPHA4, MICU3, AFG3L2, SPTBN2, MAU2, MMEL1, PKHD1, PHRF1, GUCY2C, DYNC1LI2, CLIP1, GRXCR1, OTOA, RPL10A, SNTB1, OR1L4, KIF22, IZUMO4, CHUK, NLRP8, PTPRC, SEC22C, TIE1, LNX1, OR2M5, ZNF592, IFT27, TRPV6, TMEM234, MAPK10, VPS13A, RFX6, PDZD2, MYO5A, FXYD1, LTBP2, HAUS7, MAP3K5, CCDC171, FRY, DYNLT3, RMND1, USH1C, RHOF, ENTREP1, NIPA1, DOP1B, IFT122

Column: 41467_2019_10307_MOESM8_ESM.xlsx-D425J1_SNP-i_dbNSFP_Ensembl_geneid
Caption: BET-bromodomain containing genes, rescue genes, or their associated pathways (Supplementary Data Files 6 and **7**)  Supplementary Data 7
Genes (74): FCRL3, CGB2, DOP1B, KIF22, SIMC1, GEN1, USP8, USP10, AP3B1, NOD1, NLRP8, LRRK1, SPRR2F, EIF3I, NPFFR1, ANHX, ZBTB42, ABRA, OR5AK2, CCDC62, CFAP74, PDHA1, CHRNB4, ARHGEF10L, PJA1, KRT32, RPL10A, RFX6, RET, LAX1, KATNA1, KCNA4, ABCB6, MAP3K5, CYYR1, MOGAT2, WDFY3, KCNH1, VAT1L, ELP3, SP6, GUCY2C, CFAP410, AAAS, BTBD10, ITPRID1, SCUBE3, KHDC4, GPR39, ADAMTS9, TET3, MKS1, COLEC12, VNN1, EVPLL, CSNK1G3, ZNF518B, KCNQ2, MUC16, TRPV6, ABCA13, ZIM3, TDO2, WWC3, ABCB11, BRF2, OR2M5, IL21R, EXOSC4, CLNK, SH2D2A, SPATA31D1, ENTREP1, USH1C

Column: 41467_2019_10307_MOESM8_ESM.xlsx-D425J1_SNP-i_dbNSFP_genename
Caption: BET-bromodomain containing genes, rescue genes, or their associated pathways (Supplementary Data Files 6 and **7**)  Supplementary Data 7
Genes (73): ELP3, CSNK1G3, BRF2, TRPV6, SIMC1, EXOSC4, GEN1, OR5AK2, OR2M5, KATNA1, GUCY2C, ABCB11, USP10, SP6, NLRP8, CYYR1, ABCB6, MAP3K5, NPFFR1, ITPRID1, CFAP410, USP8, CLNK, ZNF518B, RFX6, CFAP74, ZIM3, DOP1B, GPR39, LAX1, PDHA1, KCNQ2, ZBTB42, EIF3I, MOGAT2, SCUBE3, KIF22, USH1C, AAAS, COLEC12, RPL10A, ADAMTS9, CGB2, TET3, SPATA31D1, ENTREP1, VNN1, PJA1, KHDC4, MUC16, ABCA13, LRRK1, MKS1, ARHGEF10L, VAT1L, BTBD10, CCDC62, TDO2, NOD1, KCNA4, WWC3, EVPLL, KCNH1, SH2D2A, CHRNB4, SPRR2F, AP3B1, IL21R, ABRA, FCRL3, KRT32, WDFY3, RET

Column: 41467_2019_10307_MOESM8_ESM.xlsx-D425J1_indel-Hugo_Symbol
Caption: BET-bromodomain containing genes, rescue genes, or their associated pathways (Supplementary Data Files 6 and **7**)  Supplementary Data 7
Genes (156): SHCBP1L, GRID1, MEP1B, POLR3B, PIAS2, TCP11L2, TULP2, ATXN1, CACNA1A, ARHGAP24, CRLF1, MEMO1, GALNT1, CEP112, DLGAP1, SLC30A10, SMG1, UBXN7, IFT88, DMTN, SLC5A5, MMP3, CCT7, DNAH2, NUP155, PRKRIP1, KNTC1, GRK3, XAGE5, KNL1, CUEDC1, AGT, ZNF710, PDE11A, OSBPL7, FMNL2, PPARA, VSIG2, APBB1IP, ALKBH7, ZNF335, SH2B2, ACSL3, COX6B1, VCP, ANKRD27, KRTAP9-1, ZNF569, ARHGEF28, CADPS2, CDNF, LUC7L, UGT2B15, GRPEL1, KRTAP4-3, CLUH, ATAD5, MCF2L, CCN4, KREMEN1, DNAAF8, UBAP2L, CATSPER1, EMILIN3, KL, CYP21A2, SYT1, ZNF497, PGD, ATRN, TYW2, PRSS23, TMPRSS15, EBF2, MYO1E, PRCC, RAVER1, LRFN2, CHST6, KPNA7, FLT3, METTL15, PAICS, CACNA2D3, ATP8B1, PKD1L3, PLEKHG5, SHOX, ALDH1L2, UPK1A, HEATR1, TRAPPC4, GATA6, KCNQ2, IL23R, RFX8, KAZN, COPS2, TUBGCP5, OTOA, DNMBP, WDR73, KSR2, CLEC17A, SLC38A11, DCLK1, CAPN3, VMA22, TJP1, SSH1, BAZ2A, TSG101, HPD, KCTD15, LCT, GPC1, LRRC43, ARHGEF18, MAN2B1, CCDC88C, RNF17, FBXL5, USP9X, ASPH, PTK7, ACACB, CYP24A1, OTULINL, ZNF430, AHSA1, CUL4B, SBF2, NKAPD1, CELF5, GALNT13, TMEM268, CBR3, RGL3, SMPD1, TUBB8, SYN3, RTN1, BTF3, MROH1, TOMM34, MTA3, ZNF275, ADGRF5, STX1B, TAFA2, TMEM163, OLFM2, ADPRHL1, ABCC9, SMTNL1, BUD23

Column: 41467_2019_10307_MOESM8_ESM.xlsx-D425J1_indel-i_HGNC_Ensembl_Gene_ID
Caption: BET-bromodomain containing genes, rescue genes, or their associated pathways (Supplementary Data Files 6 and **7**)  Supplementary Data 7
Genes (130): KNL1, CUL4B, STX1B, ATAD5, SLC30A10, DCLK1, ZNF710, EBF2, NKAPD1, FBXL5, UPK1A, ACACB, OTULINL, TSG101, ARHGEF28, DNAAF8, RNF17, DMTN, PRSS23, ATRN, KRTAP4-3, BUD23, KRTAP9-1, MROH1, FLT3, POLR3B, PLEKHG5, ADGRF5, ABCC9, ATP8B1, KL, IL23R, APBB1IP, MTA3, CACNA2D3, XAGE5, TOMM34, SMPD1, KSR2, SMG1, TULP2, KNTC1, SLC38A11, USP9X, LCT, GALNT1, SYT1, NUP155, ARHGAP24, PTK7, MAN2B1, KAZN, GPC1, KCNQ2, CCT7, GRID1, PDE11A, GATA6, UBXN7, ASPH, CYP21A2, TMEM163, MMP3, KREMEN1, GRPEL1, ADPRHL1, BTF3, CLEC17A, TJP1, SLC5A5, CATSPER1, MEMO1, CACNA1A, TAFA2, GRK3, CADPS2, PGD, ZNF497, METTL15, UBAP2L, SHCBP1L, RFX8, HPD, KPNA7, PAICS, LRRC43, PPARA, IFT88, VMA22, LUC7L, RTN1, CCN4, CLUH, CHST6, ACSL3, DLGAP1, PRCC, CDNF, VCP, LRFN2, SBF2, PRKRIP1, TCP11L2, MCF2L, ALDH1L2, TYW2, FMNL2, ZNF275, SEPTIN7, TMPRSS15, ATXN1, COX6B1, EMILIN3, OTOA, VSIG2, SH2B2, TMEM268, CYP24A1, UGT2B15, CAPN3, SHOX, GALNT13, DNMBP, SYN3, CEP112, HEATR1, ZNF569, CBR3, AGT, ZNF335

Column: 41467_2019_10307_MOESM8_ESM.xlsx-D425J1_indel-i_HGNC_Ensembl_ID_supplied_by_Ensembl
Caption: BET-bromodomain containing genes, rescue genes, or their associated pathways (Supplementary Data Files 6 and **7**)  Supplementary Data 7
Genes (155): LCT, CADPS2, ADPRHL1, MCF2L, SMPD1, CHST6, CUL4B, PRKRIP1, COX6B1, MEP1B, ABCC9, VSIG2, OSBPL7, TOMM34, ZNF569, FLT3, ATRN, GALNT13, SLC38A11, CYP24A1, ALDH1L2, CCT7, SHCBP1L, FMNL2, GALNT1, VCP, PLEKHG5, GRPEL1, ZNF710, RFX8, OLFM2, PAICS, IFT88, CATSPER1, GATA6, CACNA1A, UBAP2L, KCTD15, WDR73, FBXL5, GRK3, TSG101, DCLK1, KRTAP4-3, TCP11L2, CAPN3, BAZ2A, OTOA, HPD, TMPRSS15, SEPTIN7, HEATR1, MROH1, UPK1A, AGT, PDE11A, TYW2, AHSA1, LRRC43, CELF5, ASPH, ALKBH7, ARHGEF28, ZNF335, RGL3, ZNF275, CLUH, BUD23, METTL15, TULP2, VMA22, PPARA, KNL1, KAZN, GRID1, STX1B, EMILIN3, KREMEN1, SHOX, CCDC88C, CBR3, MMP3, OTULINL, CRLF1, DNAH2, MEMO1, UGT2B15, MYO1E, KPNA7, SYT1, KL, XAGE5, SH2B2, LRFN2, PTK7, SBF2, CLEC17A, SMG1, ANKRD27, ZNF430, ARHGEF18, CCN4, LUC7L, USP9X, SLC30A10, SSH1, TJP1, TRAPPC4, RTN1, CUEDC1, PRSS23, PKD1L3, MAN2B1, KSR2, KNTC1, IL23R, EBF2, ACSL3, PGD, SMTNL1, DMTN, TMEM268, BTF3, SYN3, PRCC, DNAAF8, ATAD5, RNF17, CACNA2D3, ZNF497, GPC1, DLGAP1, ATP8B1, NKAPD1, KRTAP9-1, TUBGCP5, APBB1IP, MTA3, TMEM163, KCNQ2, NUP155, UBXN7, SLC5A5, ARHGAP24, POLR3B, ADGRF5, DNMBP, ATXN1, TAFA2, ACACB, CDNF, CYP21A2, RAVER1, PIAS2, CEP112

Column: 41467_2019_10307_MOESM8_ESM.xlsx-D425J1_indel-i_HGNC_Previous_Symbols
Caption: BET-bromodomain containing genes, rescue genes, or their associated pathways (Supplementary Data Files 6 and **7**)  Supplementary Data 7
Genes (35): ALKBH7, MAN2B1, CDNF, SEPTIN7, AGT, DMTN, ATXN1, KREMEN1, UBXN7, TSG101, DCLK1, CHST6, ACSL3, CELF5, MEMO1, CYP24A1, FMNL2, OTOA, CCDC88C, SHCBP1L, METTL15, COX6B1, SBF2, PPARA, IFT88, AHSA1, KRTAP9-1, DNAH2, RNF17, TMPRSS15, ATAD5, BTF3, CEP112, MROH1, XAGE5

Column: 41467_2019_10307_MOESM8_ESM.xlsx-D425D3_SNP-version_2_4
Caption: BET-bromodomain containing genes, rescue genes, or their associated pathways (Supplementary Data Files 6 and **7**)  Supplementary Data 7
Genes (111): PCDHB10, NBPF10, ENY2, QTGAL, MYLK, NPAT, NUP210L, CDC27, TRPM3, PTK2B, NOS1AP, MYO5A, CLCNKA, FLT4, WDR86, PTPN11, GRXCR1, VWA8, GET3, XCL1, ARID2, ARHGAP42, EXOSC4, DISP3, ITSN2, PLEKHH2, FAM120B, PTPN5, PRKDC, PACS2, ARHGAP22, CLNK, WDR25, PDXDC1, CHUK, SPATA13, RHOA, PTPN23, MYO5B, MCM2, COL5A3, SLC6A5, BPI, SLC13A3, MAN1B1, SPDYE3, LIN7A, IRF4, ANKRD36, PCYT2, PCNT, ASIC3, DMTF1, RBM39, ANHX, SPOCK1, ZNF148, SIRPG, PPAT, THUMPD1, PRPF3, SMIM43, TMTC1, NLRP12, COL13A1, OTOA, OR4Q2, ANKRD44, MUC16, LCN15, PPP1R12B, ACKR4, FAM53A, POLD3, AHRR, KCND1, CGNL1, RPS6KA6, GLCE, SH2D3C, NBPF1, UNC93A, MITF, CCL14, MYO15A, ZNF318, VWA5A, CDH20, NXT2, MUC4, RARS2, KIF15, CLASP1, FRG1, SI, KCNH5, TMCC1, HOXA11, PCDHGB2, ZP2, UBL7, TLR4, DUOX1, FAM90A1, SGSM1, TYRP1, EEF2K, DNM1, PCDHGB7, GAS2, N4BP3

Column: 41467_2019_10307_MOESM8_ESM.xlsx-D425D3_SNP-Unnamed_228
Caption: BET-bromodomain containing genes, rescue genes, or their associated pathways (Supplementary Data Files 6 and **7**)  Supplementary Data 7
Genes (96): VWA8, NOS1AP, QTGAL, KCND1, KIF15, CGNL1, NLRP12, PPP1R12B, BPI, RPS6KA6, ARID2, DISP3, DMTF1, FAM120B, CHUK, ITSN2, PCDHB10, FAM90A1, FAM53A, PCNT, ARHGAP42, UBL7, COL5A3, COL13A1, NUP210L, CDC27, PTPN11, SLC13A3, GRXCR1, ENY2, CLNK, GAS2, MAN1B1, MUC4, TRPM3, CLASP1, DNM1, EXOSC4, FRG1, KCNH5, SIRPG, UNC93A, SPDYE3, PRPF3, ANKRD36, ARHGAP22, NXT2, PCDHGB7, MYLK, ZNF318, PPAT, FLT4, MCM2, LCN15, SGSM1, ZNF148, EEF2K, ANKRD44, SI, MYO15A, MYO5A, AHRR, SPOCK1, IRF4, TMCC1, HOXA11, ZP2, PLEKHH2, CLCNKA, PTPN5, MYO5B, PTPN23, VWA5A, THUMPD1, TLR4, SMIM43, ANHX, CDH20, SH2D3C, RBM39, PTK2B, NPAT, SLC6A5, RARS2, XCL1, NBPF1, SPATA13, OTOA, MITF, POLD3, RHOA, LIN7A, ACKR4, WDR86, ASIC3, TYRP1

Column: 41467_2019_10307_MOESM8_ESM.xlsx-D425D3_SNP-Unnamed_229
Caption: BET-bromodomain containing genes, rescue genes, or their associated pathways (Supplementary Data Files 6 and **7**)  Supplementary Data 7
Genes (109): ZNF318, KCNH5, HOXA11, CDH20, MYLK, PRKDC, KIF15, NBPF1, FAM53A, COL5A3, AHRR, SH2D3C, ZP2, NLRP12, FRG1, MAN1B1, EEF2K, GAS2, MYO5B, DUOX1, NOS1AP, CCL14, POLD3, MUC4, SPATA13, NPAT, N4BP3, DISP3, TMTC1, OTOA, ASIC3, NBPF10, MITF, CDC27, SGSM1, NXT2, PCYT2, SIRPG, PTPN11, FLT4, MYO5A, VWA5A, ANKRD44, SLC13A3, THUMPD1, XCL1, PRPF3, BPI, PTPN5, TLR4, SMIM43, CLASP1, ACKR4, SPOCK1, ZNF148, VWA8, ANHX, PPAT, SPDYE3, FAM90A1, WDR86, ARID2, PACS2, CLNK, EXOSC4, MYO15A, CHUK, PCDHB10, ITSN2, QTGAL, RHOA, COL13A1, PCDHGB7, FAM120B, PLEKHH2, PPP1R12B, RARS2, DNM1, ENY2, NUP210L, LCN15, TRPM3, WDR25, IRF4, PTPN23, TMCC1, KCND1, ARHGAP42, ARHGAP22, PCDHGB2, PTK2B, GET3, RBM39, MCM2, SLC6A5, SI, PCNT, ANKRD36, GLCE, TYRP1, DMTF1, MUC16, UBL7, LIN7A, UNC93A, RPS6KA6, CGNL1, CLCNKA, GRXCR1

Column: 41467_2019_10307_MOESM8_ESM.xlsx-D425D3_SNP-Unnamed_238
Caption: BET-bromodomain containing genes, rescue genes, or their associated pathways (Supplementary Data Files 6 and **7**)  Supplementary Data 7
Genes (26): FAM120B, KIF15, VWA8, CHUK, PTK2B, OR4Q2, RARS2, NET1, PTPN11, RBM39, SGSM1, ASIC3, PCNT, PPP1R12B, DNM1, WDR25, OTOA, PACS2, CCL14, MYO5A, VWA5A, GRXCR1, SIRPB2, NLRP12, PRPF3, ITSN2

Column: 41467_2019_10307_MOESM8_ESM.xlsx-D425D3_SNP-Unnamed_273
Caption: BET-bromodomain containing genes, rescue genes, or their associated pathways (Supplementary Data Files 6 and **7**)  Supplementary Data 7
Genes (33): SPDYE3, MUC16, EXOSC4, ACKR4, POLD3, EEF2K, FAM90A1, N4BP3, SMIM43, PCYT2, PCNT, PCDHGB7, TRPM3, SIRPG, CDH20, TMTC1, UNC93A, GPX1, TMCC1, KIF15, PRKDC, AHRR, FAM120B, GLCE, ASIC3, SLC6A5, PPAT, ZNF318, CLNK, MUC4, SPOCK1, ANHX, CGNL1

Column: 41467_2019_10307_MOESM8_ESM.xlsx-D425D3_SNP-Unnamed_324
Caption: BET-bromodomain containing genes, rescue genes, or their associated pathways (Supplementary Data Files 6 and **7**)  Supplementary Data 7
Genes (31): TMTC1, SMIM43, PCNT, TRPM3, CDH20, AHRR, SPOCK1, EEF2K, PRKDC, EXOSC4, CGNL1, POLD3, MUC16, PCDHGB7, ZNF318, KIF15, GLCE, SPDYE3, SIRPG, SLC6A5, FAM120B, ASIC3, PCYT2, TMCC1, PPAT, CLNK, GPX1, MUC4, N4BP3, UNC93A, FAM90A1

Column: 41467_2019_10307_MOESM8_ESM.xlsx-D425D3_indel-version_2_4
Caption: BET-bromodomain containing genes, rescue genes, or their associated pathways (Supplementary Data Files 6 and **7**)  Supplementary Data 7
Genes (118): NEDD4, SLC6A19, RNF43, FKBP5, METTL2A, FAT1, PLEKHG5, PIGA, ADGRE3, HDGFL2, POLE, TMEM33, DNAJC13, PRDM14, RGL3, ATP1A3, RNMT, GPATCH8, HNRNPA2B1, FBXO47, ZNF114, CCDC3, PAX6, SMOC2, GABRQ, FARP1, DPY19L2, YWHAQ, RMDN2, WDR45, KIF6, ARHGAP28, MAPK13, DNAJC12, CCDC47, TSPAN32, NEDD4L, ATAD5, OTUD3, MYBPC1, NSD3, KMT2C, TEX14, SEC11A, DYNC1I2, SLC23A2, LRRTM3, SLC7A6, NSD1, KIF18B, SLC17A8, PTK2, NOL12, PDZD7, ZAN, EMC2, TFAP2C, DBF4B, TBCE, VCF1, SLC30A9, DACH1, PTPRN2, GDPD1, MRC1, PITPNC1, SMAD7, CLEC7A, TTLL10, SLC12A4, MEP1B, SGK3, HPD, PRSS41, TNRC6C, ADAD1, MTOR, KRT6B, RPS25, RNF17, UBAP1L, GDE1, MROH1, GTF2H1, DNMT3B, PHEX, GSTA4, KCNJ16, PTPN12, RHBDL3, PDE11A, MRPL58, TMEM131L, BMX, MYOCD, UBAC2, STRA6, GOLM2, APBB1IP, DNAJC1, SMURF2, TONSL, CADPS2, PARP14, SLC35A1, HACE1, VPS50, ANK2, IPO11, ARHGEF10L, SLC22A23, FSD1L, HADHB, MCM9, BAIAP2L1, ADAP1, TENM1, NACA

Column: 41467_2019_10307_MOESM8_ESM.xlsx-D425D3_indel-Unnamed_228
Caption: BET-bromodomain containing genes, rescue genes, or their associated pathways (Supplementary Data Files 6 and **7**)  Supplementary Data 7
Genes (98): SLC6A19, TENM1, HPD, TONSL, UBAC2, METTL2A, GDE1, PIGA, PDE11A, TMEM131L, ADAP1, SLC30A9, OTUD3, CCDC3, DYNC1I2, MYBPC1, TNRC6C, VCF1, PHEX, KIF18B, APBB1IP, SLC35A1, DNMT3B, BMX, SMURF2, NSD3, KRT6B, FKBP5, PTPN12, KIF6, FAT1, DBF4B, MTOR, MCM9, MYOCD, HACE1, ZAN, TSPAN32, MAPK13, DPY19L2, PLEKHG5, SMOC2, NEDD4, STRA6, HNRNPA2B1, GTF2H1, HADHB, EMC2, IPO11, SLC17A8, YWHAQ, PRDM14, FBXO47, ATAD5, GPATCH8, PAX6, NSD1, VPS50, SMAD7, TFAP2C, PRSS41, ADAD1, SLC7A6, TMEM33, KMT2C, PTPRN2, ARHGEF10L, SLC12A4, SLC22A23, SLC23A2, FSD1L, TTLL10, GOLM2, TEX14, CLEC7A, CADPS2, UBAP1L, ANK2, ZNF114, NACA, ATP1A3, RPS25, BAIAP2L1, PARP14, POLE, WDR45, PDZD7, NEDD4L, DNAJC12, RNMT, DNAJC1, GSTA4, FARP1, DNAJC13, MROH1, RNF17, RMDN2, PTK2

Column: 41467_2019_10307_MOESM8_ESM.xlsx-D425D3_indel-Unnamed_229
Caption: BET-bromodomain containing genes, rescue genes, or their associated pathways (Supplementary Data Files 6 and **7**)  Supplementary Data 7
Genes (112): TSPAN32, SLC12A4, LRRTM3, IPO11, FKBP5, CCDC3, METTL2A, MAPK13, HPD, SLC17A8, MTOR, NSD3, TMEM131L, DPY19L2, SMURF2, SGK3, PIGA, RGL3, HACE1, UBAC2, ATP1A3, PTPRN2, PHEX, BAIAP2L1, ARHGAP28, RMDN2, MRC1, OTUD3, TTLL10, ZAN, RHBDL3, ZNF114, MRPL58, CLEC7A, BMX, SLC35A1, FAT1, PTPN12, PARP14, SLC30A9, KMT2C, TNRC6C, MYOCD, GTF2H1, NEDD4, VCF1, ARHGEF10L, RNF17, ADAD1, SLC7A6, DNAJC13, PDE11A, RPS25, FSD1L, MROH1, NACA, UBAP1L, DBF4B, SLC22A23, PLEKHG5, NOL12, DNAJC1, DACH1, SLC23A2, ADGRE3, KRT6B, GOLM2, PDZD7, RNMT, WDR45, MYBPC1, DNAJC12, FBXO47, APBB1IP, GDPD1, PRSS41, HADHB, TEX14, CCDC47, SEC11A, PTK2, TONSL, KCNJ16, FARP1, GSTA4, DNMT3B, ANK2, MEP1B, ADAP1, SMAD7, YWHAQ, VPS50, HNRNPA2B1, PAX6, NSD1, TFAP2C, EMC2, KIF6, SMOC2, SLC6A19, TENM1, GPATCH8, STRA6, POLE, TMEM33, DYNC1I2, ATAD5, GABRQ, GDE1, PRDM14, MCM9, CADPS2

Column: 41467_2019_10307_MOESM8_ESM.xlsx-D425D3_indel-Unnamed_238
Caption: BET-bromodomain containing genes, rescue genes, or their associated pathways (Supplementary Data Files 6 and **7**)  Supplementary Data 7
Genes (26): DYNC1I2, WDR45, SLC30A9, SLC23A1, ATP1A3, MROH1, PDZD7, HNRNPA2B1, MRC1, MAPK13, ADAP1, SEC11A, SLC22A23, TONSL, DACH1, KRT6B, KIF6, UBAC2, RNF17, SLC17A8, ANK2, ATAD5, NSD1, KMT2C, TTLL5, CLEC7A

Column: 41467_2019_10307_MOESM8_ESM.xlsx-D425D1_SNP-version_2_4
Caption: BET-bromodomain containing genes, rescue genes, or their associated pathways (Supplementary Data Files 6 and **7**)  Supplementary Data 7
Genes (212): SIRT5, PMP22, PCDHB7, CEPT1, KMT2C, NRP2, KIF5C, TCF4, PKD1, PLVAP, FASTKD5, PARP6, GLRA3, RGS20, AMER3, CELF5, CDC42, CLOCK, SLFN12L, CCZ1B, MYLK2, POMGNT2, HP1BP3, KCNAB1, ZNF729, BCL3, GFRA1, RIMBP2, GRIN1, COIL, KCND3, GSDMA, KIR3DL1, MCOLN1, SPDL1, OTOA, PLEKHB2, TM4SF19, STK26, PAPPA2, MMP25, MAP6, PDZD2, TTC34, SLC60A1, MYO18B, SPRED1, COL11A2, PIEZO2, DAPK2, NPIPA1, EBAG9, LAMC2, NOX1, XKR9, RPL32, PDPR, TFAP2A, AGBL2, ARIH1, RGPD3, LRRN2, BBS1, PTPN23, PRKAA2, SPATA13, CENPC, IL23A, C2CD3, MYO16, NCAPD3, GUCY2C, DDX11, GASK1B, MAG, FAM184B, ATAD5, C12orf60, ABHD14A, CORO1A, SHOC1, MYH9, KRTAP5-2, SRCAP, CLEC2A, ATF7IP2, SYT13, AACS, NOP56, TNPO3, MYO3A, SYCP1, PRDM5, MTCL2, ATP2B3, TGM3, MMEL1, TNS1, DDX60L, PROM2, KAT7, MYO1H, BFSP1, SPAG9, NIP7, PPP1R36, ATG4A, SCN2A, GRM1, KLHL27, ARHGAP21, PRMT7, SLC25A1, PLG, AADAT, NME2, TTK, OR7A5, SNTB1, DHDDS, TTC39B, EP300, XCL1, EIF4G3, CD274, C2CD2, VPS50, SPEF2, SUGCT, CENPF, ZNF395, RBFOX3, NMD3, NUP93, GLRA2, PITPNM2, PCNT, CATSPERG, MT-CO1, RB1, ZNF716, HNF1B, OR5AK2, PDCD6IP, POLD4, TEKT3, NKX6-3, RBP7, IQGAP2, POTEH, STIMATE, TRAF7, CFH, SUMF1, ZFX, ALOX5AP, FKBP6, GLMP, KHDC4, SERHL2, GMEB1, ADCK5, CDK10, CAPN10, VNN1, NRAP, KCNQ1, INTS15, MAPK10, OTUD7A, TXNDC16, QSER1, COL17A1, LOXHD1, CALML6, MERTK, CHMP6, TRIM51, SCGB1C1, TUBB8, KIF2A, ANGEL1, CELA2A, LRTM3, DNAJC1, ANKRD44, NUMA1, FLG, RBBP8NL, CACNA2D2, SCAF4, OSBPL9, ANP32A, ENTR1, NPEPPS, TDRD3, ABCB4, UBXN6, PPM1N, DPP10, DISP3, GPCPD1, ZNF532, CEP112, CAPN5, AK8, TMTC1, CACNA1D, F2, NBPF10, MTMR3, SYNDIG1

Column: 41467_2019_10307_MOESM8_ESM.xlsx-D425D1_SNP-Unnamed_228
Caption: BET-bromodomain containing genes, rescue genes, or their associated pathways (Supplementary Data Files 6 and **7**)  Supplementary Data 7
Genes (187): MTCL2, SUMF1, FLG, LOXHD1, CELA2A, SHOC1, NMD3, PKD1, KCND3, NME1-NME2, VPS50, ARHGAP21, CHMP6, AGBL2, MERTK, LAMC2, TDRD3, TTC34, CEPT1, POMGNT2, DNAJC1, C2CD2, CDK10, ARIH1, PAPPA2, GRIN1, INTS15, IQGAP2, KIF5C, LRRN2, SRCAP, CALML6, AACS, STIMATE, SPAG9, SYT13, EP300, BCL3, ZFX, AADAT, OR5AK2, SLC60A1, PDPR, AMER3, PTPN23, KIF2A, XCL1, CACNA2D2, COL17A1, TTC39B, PRMT7, GPCPD1, CLOCK, ZNF716, CACNA1D, PPM1N, ATAD5, CFH, ZNF729, KCNQ1, SCN2A, CDC42, NCAPD3, DDX11, GLMP, SLC25A1, CORO1A, RBP7, GMEB1, GUCY2C, RBFOX3, GRM1, ABCB4, RGS20, MYH9, PARP6, ZNF395, POLD4, PLG, ABHD14A, SCGB1C1, GFRA1, BBS1, EIF4G3, NIP7, KIR3DL1, ATG4A, SCAF4, SIRT5, SYCP1, C12orf60, HP1BP3, CENPC, MYO16, ATP2B3, KAT7, NRAP, DISP3, COIL, AK8, RGPD3, PRDM5, LRTM3, TNPO3, NUP93, ANKRD44, F2, CCZ1B, QSER1, OTUD7A, C2CD3, PRKAA2, SPATA13, EBAG9, PDCD6IP, TM4SF19, CEP112, COL11A2, GLRA2, ATF7IP2, ENTR1, FASTKD5, POTEH, KMT2C, MAPK10, RBBP8NL, DHDDS, DAPK2, PCDHB7, GASK1B, MAG, ZNF532, SPEF2, KHDC4, SYNDIG1, SNTB1, MAP6, SPRED1, CAPN10, TFAP2A, MMEL1, TRAF7, TTK, CD274, CENPF, MYO1H, NOP56, NPIPA1, NKX6-3, RPL32, NOX1, PMP22, PPP1R36, TGM3, BFSP1, KCNAB1, FKBP6, OSBPL9, ANGEL1, FAM184B, PROM2, MTMR3, TEKT3, DPP10, KLHL27, SPDL1, SERHL2, MYLK2, PLEKHB2, MYO18B, PCNT, VNN1, GLRA3, RB1, OTOA, TCF4, TRIM51, CLEC2A, NRP2, ADCK5, NPEPPS, CATSPERG, ALOX5AP, PIEZO2, MYO3A, TNS1, ANP32A

Column: 41467_2019_10307_MOESM8_ESM.xlsx-D425D1_SNP-Unnamed_229
Caption: BET-bromodomain containing genes, rescue genes, or their associated pathways (Supplementary Data Files 6 and **7**)  Supplementary Data 7
Genes (208): ANGEL1, KIF5C, GMEB1, CLEC2A, PPM1N, ABCB4, FAM184B, SERHL2, KIR3DL1, RBFOX3, MTCL2, RGS20, ANP32A, LRRN2, CLOCK, KMT2C, PRDM5, LOXHD1, POMGNT2, MYO18B, PDPR, MMP25, HNF1B, NOX1, CCZ1B, SYNDIG1, STIMATE, PTPN23, CACNA1D, FASTKD5, TNS1, CEP112, ZNF532, DNAJC1, TTK, CDK10, PLEKHB2, LRTM3, BBS1, PIEZO2, DDX60L, GRM1, GLMP, ZNF729, AADAT, SRCAP, SUMF1, OSBPL9, NUMA1, CALML6, TFAP2A, PDCD6IP, KCND3, ENTR1, MYO16, INTS15, SPRED1, XKR9, GUCY2C, ADCK5, IL23A, TRAF7, TXNDC16, CORO1A, EIF4G3, PRKAA2, PMP22, SHOC1, PKD1, MYO3A, GLRA3, NKX6-3, KLHL27, ATF7IP2, NME1-NME2, SLFN12L, VNN1, MAG, TTC39B, CELA2A, NPIPA1, VPS50, MTMR3, SPEF2, ANKRD44, ZNF395, RBBP8NL, COL11A2, PCDHB7, OR5AK2, HP1BP3, TNPO3, SLC25A1, BFSP1, POLD4, BCL3, NBPF10, DDX11, MAPK10, ATP2B3, TDRD3, CATSPERG, CENPF, ARHGAP21, OTUD7A, CFH, SLC60A1, PAPPA2, MYO1H, NPEPPS, CAPN10, CD274, DHDDS, AACS, TM4SF19, OTOA, CDC42, MYH9, GASK1B, OR7A5, ARIH1, KIF2A, LAMC2, TEKT3, ATG4A, RPL32, CAPN5, KAT7, AMER3, QSER1, SPATA13, F2, TCF4, KRTAP5-2, EP300, NMD3, NUP93, SYT13, PPP1R36, FKBP6, AK8, SCN2A, DISP3, KCNQ1, COIL, RB1, SPAG9, CEPT1, COL17A1, SCGB1C1, MCOLN1, IQGAP2, GRIN1, NRAP, PITPNM2, PRMT7, PDZD2, SPDL1, ZFX, CELF5, NRP2, C12orf60, ZNF716, SNTB1, UBXN6, RIMBP2, NCAPD3, TRIM51, SCAF4, GFRA1, RGPD3, SIRT5, NOP56, MMEL1, TMTC1, ALOX5AP, KCNAB1, MAP6, PROM2, EBAG9, PARP6, TGM3, CACNA2D2, CHMP6, SYCP1, AGBL2, FLG, DPP10, GLRA2, C2CD2, PCNT, C2CD3, ABHD14A, DAPK2, GPCPD1, POTEH, NIP7, GSDMA, PLG, KHDC4, MYLK2, ATAD5, TTC34, MERTK, CENPC, XCL1, PLVAP, RBP7

Column: 41467_2019_10307_MOESM8_ESM.xlsx-D425D1_SNP-Unnamed_238
Caption: BET-bromodomain containing genes, rescue genes, or their associated pathways (Supplementary Data Files 6 and **7**)  Supplementary Data 7
Genes (50): MT-CO1, LRTM3, AMER3, TRAF7, PCNT, SCAF4, RB1, CEP112, NOP56, CCZ1B, TTC39B, CENPC, PPP1R36, HNF1B, COL17A1, GASK1B, TXNDC16, LRRN2, OTOA, PAPPA2, ANGEL1, PDZD2, AK8, ATAD5, GLRA2, C2CD2, KMT2C, MAG, CATSPERG, MYO3A, LOXHD1, MMEL1, RBBP8NL, MAPK10, CD274, TNPO3, KIF2A, TRIM51, MYH9, GFRA1, PRKAA2, CAPN5, SPDL1, CELF5, GUCY2C, SLC25A1, UBXN6, KAT7, GRIN1, SNTB1

Column: 41467_2019_10307_MOESM8_ESM.xlsx-D425D1_SNP-Unnamed_273
Caption: BET-bromodomain containing genes, rescue genes, or their associated pathways (Supplementary Data Files 6 and **7**)  Supplementary Data 7
Genes (49): VNN1, MAG, HMCN2, TTC34, LRRN2, IL23A, ABCB4, OR5AK2, PMP22, TMTC1, PRDM5, ZNF729, PAPPA2, SCN2A, CAPN10, PIEZO2, AACS, CENPC, NKX6-3, INTS15, SYCP1, FLG, CLEC2A, ARHGAP21, DPP10, KHDC4, PDZD2, SYNDIG1, GRM1, SHOC1, ATP2B3, MYO16, CFH, ZNF395, C2CD3, SCAF4, TTK, ABHD14A-ACY1, RIMBP2, PRMT7, POMGNT2, C12orf60, KIR2DL4, GUCY2C, NMD3, CATSPERG, EP300, NRAP, RGS20

Column: 41467_2019_10307_MOESM8_ESM.xlsx-D425D1_SNP-Unnamed_324
Caption: BET-bromodomain containing genes, rescue genes, or their associated pathways (Supplementary Data Files 6 and **7**)  Supplementary Data 7
Genes (48): MAG, PMP22, SCN2A, NRAP, PRDM5, HMCN2, ABCB4, CLEC2A, GRM1, EP300, CFH, AACS, SYCP1, SCAF4, DPP10, IL23A, KIR2DL4, ZNF395, PDZD2, VNN1, CATSPERG, ZNF729, RIMBP2, ARHGAP21, SHOC1, CAPN10, KHDC4, FLG, GUCY2C, NKX6-3, LRRN2, C2CD3, MYO16, POMGNT2, RGS20, NMD3, SYNDIG1, TTK, INTS15, C12orf60, ATP2B3, CENPC, PIEZO2, OR5AK2, TTC34, PAPPA2, PRMT7, TMTC1
